Source: Rummagene, which extracts columns of genes from supplementary tables. Genes are given as human symbols even where the study used another organism, and not in the table's order.

Genes (6): EYS, MYO7A, PRPF31, RHO, RP1, USH2A
Column: iovs-66-11-77.nxml-Table-Unnamed_0; iovs-66-11-77_s001.pdf-0-Gene

Paper: PMC12400967
